Paper: PMC7690808
Source: Rummagene, which extracts columns of genes from supplementary tables. Genes are given as human symbols even where the study used another organism, and not in the table's order.

Column: cancers-12-03099.nxml--Cell_Type
Caption: cells (Figure 2). The main functions of TGF-β in cancer immunity are listed in **Table 1**  Mechanistic effectors of the TGF-β pathway in the TMET cellIL-1βIL-4IL-22IL-2VEGFAB cellIL-15NK cellNKp46DNAM-1NKp30NKp80CD16ILT-2mTORSmad3E4BP4MDSCCD73HIF-αSTAT5iNOSARG1FasMacrophageIL-10IL-12SnailIL-6STAT3SERPINE1IL-17RTKPI3KDCTNF-αPD-L1TNFSF18RIG-INeutrophilKrasALK5MMP9
Genes (23): IL4, NFIL3, ARG1, CD274, TGFBR1, NT5E, SERPINE1, IL22, CD226, NCR3, VEGFA, IL2, DCX, IL15, STAT3, IL10, LILRB1, TNFSF18, KLRF1, MMP9, RIGI, IL6, IL17A
